Paper: PMC11963273 (part 1 of 2)
Source: Rummagene, which extracts columns of genes from supplementary tables. Genes are given as human symbols even where the study used another organism, and not in the table's order.

Column: 12885_2025_13984_MOESM1_ESM.xlsx-Table_S1-Unnamed_1
Genes (6): BMAL2, GAPDH, GPX2, PRC1, RGS20, S100P

Column: 12885_2025_13984_MOESM1_ESM.xlsx-Table_S3-Table_S3_1466_metabolism-related_genes
Genes (1458): A4GALT, AACS, AADAT, AANAT, AASDH, AASDHPPT, AASS, ABAT, ABO, ACAA1, ACAA2, ACACA, ACACB, ACAD8, ACADL, ACADM, ACADS, ACADSB, ACADVL, ACAT1, ACAT2, ACER1, ACER2, ACER3, ACHE, ACLY, ACMSD, ACO1, ACO2, ACOT1, ACOT12, ACOT2, ACOT4, ACOT7, ACOX1, ACOX2, ACOX3, ACP1, ACP2, ACP3, ACP4, ACP5, ACP6, ACSL1, ACSL3, ACSL4, ACSL5, ACSL6, ACSM1, ACSM2A, ACSM3, ACSM4, ACSM5, ACSS1, ACSS2, ACSS3, ACY1, ACY3, ACYP1, ACYP2, ADA, ADCY1, ADCY10, ADCY2, ADCY3, ADCY4, ADCY5, ADCY6, ADCY7, ADCY8, ADCY9, ADH1A, ADH1B, ADH1C, ADH4, ADH5, ADH6, ADH7, ADI1, ADK, ADO, ADPRM, ADSL, ADSS1, ADSS2, AFMID, AGA, AGK, AGL, AGMAT, AGPAT1, AGPAT2, AGPAT3, AGPAT4, AGPS, AGXT, AGXT2, AHCY, AHCYL1, AHCYL2, AK1, AK2, AK3, AK5, AK7, AKR1A1, AKR1B1, AKR1B10, AKR1C1, AKR1C2, AKR1C3, AKR1C4, AKR1D1, ALAD, ALAS1, ALAS2, ALDH18A1, ALDH1A1, ALDH1A2, ALDH1A3, ALDH1B1, ALDH1L1, ALDH2, ALDH3A1, ALDH3A2, ALDH3B1, ALDH3B2, ALDH4A1, ALDH5A1, ALDH6A1, ALDH7A1, ALDH9A1, ALDOA, ALDOB, ALDOC, ALG1, ALG10, ALG10B, ALG11, ALG12, ALG13, ALG14, ALG2, ALG3, ALG5, ALG6, ALG8, ALG9, ALLC, ALOX12, ALOX12B, ALOX15, ALOX15B, ALOX5, ALPG, ALPI, ALPL, ALPP, AMACR, AMD1, AMDHD1, AMDHD2, AMPD1, AMPD2, AMPD3, AMT, AMY1A, AMY2A, AMY2B, ANPEP, AOC2, AOC3, AOX1, APIP, APRT, ARG1, ARG2, ARSA, ARSB, ASAH1, ASAH2, ASH1L, ASL, ASMT, ASNS, ASPA, ASS1, ATIC, ATP12A, ATP4A, ATP4B, ATP5F1A, ATP5F1B, ATP5F1C, ATP5F1D, ATP5F1E, ATP5MC1, ATP5MC2, ATP5MC3, ATP5ME, ATP5MF, ATP5MG, ATP5PB, ATP5PD, ATP5PF, ATP5PO, ATP6AP1, ATP6V0A1, ATP6V0A2, ATP6V0A4, ATP6V0B, ATP6V0C, ATP6V0D1, ATP6V0D2, ATP6V0E1, ATP6V0E2, ATP6V1A, ATP6V1B1, ATP6V1B2, ATP6V1C1, ATP6V1C2, ATP6V1D, ATP6V1E1, ATP6V1E2, ATP6V1F, ATP6V1G1, ATP6V1G2, ATP6V1G3, ATP6V1H, AUH, AWAT2, B3GALNT1, B3GALT1, B3GALT2, B3GALT4, B3GALT5, B3GALT6, B3GAT1, B3GAT2, B3GAT3, B3GNT2, B3GNT3, B3GNT4, B3GNT5, B3GNT6, B3GNT7, B4GALNT1, B4GALT1, B4GALT2, B4GALT3, B4GALT4, B4GALT5, B4GALT6, B4GALT7, BAAT, BBOX1, BCAT1, BCAT2, BCKDHA, BCKDHB, BCO1, BDH1, BDH2, BET1, BET1L, BHMT, BLVRA, BLVRB, BNIP1, BPGM, BPNT1, BST1, BUD23, C1GALT1, C1GALT1C1, CA1, CA12, CA13, CA14, CA2, CA3, CA4, CA5A, CA5B, CA6, CA7, CA8, CA9, CAD, CANT1, CAT, CBR1, CBR3, CBS, CD38, CDA, CDIPT, CDO1, CDS1, CDS2, CEL, CERK, CES1, CES2, CH25H, CHAT, CHDH, CHIA, CHIT1, CHKA, CHKB, CHPF, CHPF2, CHPT1, CHST1, CHST11, CHST12, CHST13, CHST14, CHST15, CHST2, CHST3, CHST4, CHST6, CHST7, CHSY1, CHSY3, CKB, CKM, CKMT1A, CKMT1B, CKMT2, CMAS, CMPK1, CMPK2, CNDP1, COASY, COMT, COX10, COX11, COX15, COX17, COX4I1, COX4I2, COX5A, COX5B, COX6A1, COX6A2, COX6B1, COX6B2, COX6C, COX7A1, COX7A2, COX7A2L, COX7B, COX7B2, COX7C, COX8A, COX8C, COXFA4, COXFA4L2, CP, CPOX, CPS1, CPT1A, CPT1B, CPT1C, CPT2, CRLS1, CRYL1, CS, CSAD, CSGALNACT1, CSGALNACT2, CTH, CTPS1, CTPS2, CYB5R1, CYB5R3, CYC1, CYP11A1, CYP11B1, CYP11B2, CYP17A1, CYP19A1, CYP1A1, CYP1A2, CYP1B1, CYP21A2, CYP26A1, CYP26B1, CYP26C1, CYP27A1, CYP27B1, CYP2A13, CYP2A6, CYP2A7, CYP2B6, CYP2C18, CYP2C19, CYP2C8, CYP2C9, CYP2D6, CYP2E1, CYP2F1, CYP2J2, CYP2S1, CYP2U1, CYP39A1, CYP3A4, CYP3A43, CYP3A5, CYP3A7, CYP46A1, CYP4A11, CYP4A22, CYP4F2, CYP4F3, CYP51A1, CYP7A1, CYP7B1, CYP8B1, DAD1, DAO, DBH, DBT, DCK, DCT, DCTD, DCXR, DDC, DDO, DDOST, DEGS1, DEGS2, DERA, DGAT1, DGAT2, DGKA, DGKB, DGKD, DGKE, DGKG, DGKH, DGKI, DGKQ, DGKZ, DGUOK, DHCR24, DHCR7, DHDDS, DHDH, DHFR, DHODH, DHRS3, DHRS4, DHRS4L2, DHRS9, DLAT, DLD, DLST, DMGDH, DNMT1, DNMT3A, DNMT3B, DNMT3L, DOLPP1, DOT1L, DPAGT1, DPM1, DPM2, DPM3, DPYD, DPYS, DSE, DTYMK, DUT, EARS2, EBP, ECHS1, EHHADH, EHMT1, EHMT2, ELOVL2, ELOVL5, ELOVL6, ENGASE, ENO1, ENO2, ENO3, ENOPH1, ENPP1, ENPP2, ENPP3, ENPP6, ENPP7, ENTPD1, ENTPD2, ENTPD3, ENTPD4, ENTPD5, ENTPD6, ENTPD8, EPHX1, EPHX2, EPRS1, ETNK1, ETNK2, EXT1, EXT2, EXTL1, EXTL2, EXTL3, FADS1, FADS2, FAH, FBP1, FBP2, FCSK, FDFT1, FDPS, FECH, FH, FHIT, FLAD1, FMO1, FMO2, FMO3, FMO4, FMO5, FPGS, FPGT, FTCD, FTH1, FTMT, FUCA1, FUCA2, FUT1, FUT2, FUT3, FUT4, FUT5, FUT6, FUT7, FUT8, FUT9, G6PC1, G6PC2, G6PD, GAA, GAD1, GAD2, GAL3ST1, GALC, GALE, GALK1, GALK2, GALM, GALNS, GALNT1, GALNT10, GALNT11, GALNT12, GALNT13, GALNT14, GALNT15, GALNT16, GALNT17, GALNT18, GALNT2, GALNT3, GALNT4, GALNT5, GALNT6, GALNT7, GALNT8, GALNT9, GALNTL5, GALNTL6, GALT, GAMT, GANAB, GANC, GAPDH, GART, GATM, GBA1, GBA3, GBE1, GBGT1, GCAT, GCDH, GCH1, GCK, GCLC, GCLM, GCNT1, GCNT2, GCNT3, GCNT4, GDA, GFPT1, GFPT2, GFUS, GGCT, GGH, GGPS1, GGT1, GGT5, GGT6, GGT7, GK, GK2, GLA, GLB1, GLCE, GLDC, GLO1, GLS, GLS2, GLUD1, GLUD2, GLUL, GLYCTK, GMDS, GMPPA, GMPPB, GMPR, GMPR2, GMPS, GNE, GNMT, GNPAT, GNPDA1, GNPDA2, GNPNAT1, GNS, GOSR1, GOSR2, GOT1, GOT2, GPAA1, GPAM, GPAT2, GPAT4, GPD1, GPD1L, GPD2, GPI, GPLD1, GPT, GPT2, GPX1, GPX2, GPX3, GPX4, GPX5, GPX6, GPX7, GRHPR, GSR, GSS, GSTA1, GSTA2, GSTA3, GSTA4, GSTA5, GSTK1, GSTM1, GSTM2, GSTM3, GSTM4, GSTM5, GSTO1, GSTO2, GSTP1, GSTT1, GSTT2, GSTZ1, GUCY1A1, GUCY1A2, GUCY1B1, GUCY2C, GUCY2D, GUCY2F, GUK1, GUSB, GYS1, GYS2, H6PD, HAAO, HACD1, HACD2, HADH, HADHA, HADHB, HAGH, HAGHL, HAL, HAO1, HAO2, HCCS, HDC, HEMK1, HEXA, HEXB, HGD, HGSNAT, HIBADH, HIBCH, HK1, HK2, HK3, HMBS, HMGCL, HMGCR, HMGCS1, HMGCS2, HMOX1, HMOX2, HNMT, HPD, HPGDS, HPRT1, HPSE, HPSE2, HS2ST1, HS3ST1, HS3ST2, HS3ST3A1, HS3ST3B1, HS3ST5, HS6ST1, HS6ST2, HS6ST3, HSD11B1, HSD11B2, HSD17B1, HSD17B10, HSD17B12, HSD17B2, HSD17B3, HSD17B4, HSD17B6, HSD17B7, HSD17B8, HSD3B1, HSD3B2, HSD3B7, HYAL1, HYAL2, HYAL3, HYAL4, HYI, IARS1, IARS2, IDH1, IDH2, IDH3A, IDH3B, IDH3G, IDI1, IDI2, IDO1, IDO2, IDS, IDUA, IL4I1, IMPA1, IMPA2, IMPDH1, IMPDH2, INMT, INPP1, INPP4A, INPP4B, INPP5A, INPP5B, INPP5E, INPP5J, INPP5K, INPPL1, IPMK, IPPK, ISYNA1, ITPA, ITPK1, ITPKA, ITPKB, IVD, JMJD7, KDSR, KHK, KMO, KMT5A, KMT5B, KMT5C, KYNU, L2HGDH, LALBA, LAP3, LARS1, LARS2, LCAT, LCLAT1, LCMT1, LCMT2, LCT, LDHA, LDHAL6A, LDHAL6B, LDHB, LDHC, LDHD, LHPP, LIPA, LIPC, LIPF, LIPG, LPCAT1, LPCAT2, LPCAT3, LPCAT4, LPGAT1, LPL, LRAT, LSS, LTA4H, LTC4S, LYPLA1, LYPLA2, MAN1A1, MAN1A2, MAN1B1, MAN1C1, MAN2A1, MAN2A2, MAN2B1, MAN2B2, MAN2C1, MANBA, MAOA, MAOB, MARS2, MAT1A, MAT2A, MAT2B, MBOAT1, MBOAT2, MBOAT7, MCCC1, MCCC2, MCEE, MDH1, MDH2, ME1, ME2, ME3, METTL2B, METTL6, MGAM, MGAT1, MGAT2, MGAT3, MGAT4A, MGAT4B, MGAT5, MGAT5B, MGLL, MGST1, MGST2, MGST3, MIF, MINPP1, MIOX, MLYCD, MMAB, MMUT, MOGS, MPI, MPST, MTAP, MTFMT, MTHFD1, MTHFD1L, MTHFD2, MTHFD2L, MTHFR, MTHFS, MTMR1, MTMR2, MTMR6, MTMR7, MTR, MVD, MVK, NADK, NADSYN1, NAGA, NAGK, NAGLU, NAGS, NAMPT, NANP, NANS, NAT1, NAT2, NDST1, NDST2, NDST3, NDST4, NDUFA1, NDUFA10, NDUFA11, NDUFA2, NDUFA3, NDUFA5, NDUFA6, NDUFA7, NDUFA8, NDUFA9, NDUFAB1, NDUFB1, NDUFB10, NDUFB2, NDUFB3, NDUFB4, NDUFB5, NDUFB6, NDUFB7, NDUFB8, NDUFB9, NDUFC1, NDUFC2, NDUFS1, NDUFS2, NDUFS3, NDUFS4, NDUFS5, NDUFS6, NDUFS7, NDUFS8, NDUFV1, NDUFV2, NDUFV3, NEU1, NEU2, NEU3, NEU4, NIT2, NME1, NME1-NME2, NME2, NME3, NME4, NME5, NME6, NME7, NMNAT1, NMNAT2, NMNAT3, NMRK1, NNMT, NNT, NOS1, NOS2, NOS3, NPL, NPR1, NPR2, NSD1, NSD2, NSD3, NSDHL, NT5C, NT5C1A, NT5C1B, NT5C2, NT5C3A, NT5E, NT5M, NUDT12, NUDT2, NUDT5, NUDT9, OAT, OCRL, ODC1, OGDH, OGDHL, OPLAH, OTC, OXCT1, OXCT2, P4HA1, P4HA2, P4HA3, PAFAH1B1, PAFAH1B2, PAFAH1B3, PAFAH2, PAH, PAICS, PANK1, PANK2, PANK3, PANK4, PAPSS1, PAPSS2, PC, PCCA, PCCB, PCK1, PCK2, PCYT1A, PCYT1B, PCYT2, PDE10A, PDE11A, PDE1A, PDE1B, PDE1C, PDE2A, PDE3A, PDE3B, PDE4A, PDE4B, PDE4C, PDE4D, PDE5A, PDE6A, PDE6B, PDE6C, PDE6D, PDE6G, PDE6H, PDE7A, PDE7B, PDE8A, PDE8B, PDE9A, PDHA1, PDHA2, PDHB, PDSS1, PDSS2, PECR, PEMT, PFAS, PFKFB1, PFKFB2, PFKFB3, PFKFB4, PFKL, PFKM, PFKP, PGAM1, PGAM2, PGAM4, PGAP1, PGD, PGK1, PGK2, PGLS, PGM1, PGM2, PGM2L1, PGM3, PGP, PGS1, PHGDH, PHOSPHO1, PHPT1, PI4KA, PI4KB, PIGA, PIGB, PIGC, PIGF, PIGG, PIGH, PIGK, PIGL, PIGM, PIGN, PIGO, PIGP, PIGQ, PIGS, PIGT, PIGU, PIGV, PIGW, PIGX, PIGY, PIGZ, PIK3C2A, PIK3C2B, PIK3C2G, PIK3C3, PIK3CA, PIK3CB, PIK3CD, PIK3CG, PIKFYVE, PIP4K2A, PIP4K2B, PIP4K2C, PIP5K1A, PIP5K1B, PIP5K1C, PIPOX, PISD, PKLR, PKM, PLA2G10, PLA2G12A, PLA2G12B, PLA2G15, PLA2G1B, PLA2G2A, PLA2G2C, PLA2G2D, PLA2G2E, PLA2G2F, PLA2G3, PLA2G4A, PLA2G4B, PLA2G4E, PLA2G5, PLA2G6, PLA2G7, PLCB1, PLCB2, PLCB3, PLCB4, PLCD1, PLCD3, PLCD4, PLCE1, PLCG1, PLCG2, PLCZ1, PLD1, PLD2, PLOD1, PLOD2, PLOD3, PLPP1, PLPP2, PLPP3, PMM1, PMM2, PMVK, PNLIP, PNLIPRP1, PNLIPRP2, PNMT, PNP, PNPLA3, PNPLA4, PNPT1, POLA1, POLA2, POLD1, POLD2, POLD3, POLD4, POLE, POLE2, POLE3, POLE4, POLR1A, POLR1B, POLR1C, POLR1D, POLR1E, POLR1H, POLR2A, POLR2B, POLR2C, POLR2D, POLR2E, POLR2F, POLR2G, POLR2H, POLR2I, POLR2J, POLR2J2, POLR2J3, POLR2K, POLR2L, POLR3A, POLR3B, POLR3C, POLR3D, POLR3F, POLR3G, POLR3GL, POLR3H, POLR3K, PPA1, PPA2, PPAT, PPCDC, PPCS, PPOX, PRDX6, PRIM1, PRIM2, PRODH, PRODH2, PRPS1, PRPS1L1, PRPS2, PRUNE1, PSAT1, PSPH, PTDSS1, PTDSS2, PTEN, PTGDS, PTGES, PTGES2, PTGIS, PTGS1, PTGS2, PTS, PYCR1, PYCR2, PYCR3, PYGB, PYGL, PYGM, QDPR, QPRT, RBKS, RDH10, RDH11, RDH12, RDH16, RDH5, RDH8, RENBP, RETSAT, RFK, RFT1, RPE, RPE65, RPIA, RPN1, RPN2, RRM1, RRM2, RRM2B, SARDH, SAT1, SAT2, SC5D, SCD, SCD5, SCLY, SCP2, SDHA, SDHB, SDHC, SDHD, SDS, SEC22B, SEPHS1, SEPHS2, SETD1A, SETD1B, SETD2, SETD7, SETDB1, SETDB2, SETMAR, SGMS1, SGMS2, SGPL1, SGPP1, SGPP2, SGSH, SHMT1, SHMT2, SI, SLC27A5, SLC33A1, SMPD1, SMPD2, SMPD3, SMPD4, SMS, SNAP23, SNAP25, SNAP29, SNAP47, SOAT1, SOAT2, SORD, SPAM1, SPHK1, SPHK2, SPR, SPTLC1, SPTLC2, SQLE, SRD5A1, SRD5A2, SRD5A3, SRM, SRR, ST3GAL1, ST3GAL2, ST3GAL3, ST3GAL4, ST3GAL5, ST3GAL6, ST6GAL1, ST6GALNAC1, ST6GALNAC3, ST6GALNAC4, ST6GALNAC5, ST6GALNAC6, ST8SIA1, ST8SIA5, STS, STT3A, STT3B, STX10, STX11, STX12, STX16, STX17, STX18, STX19, STX1A, STX1B, STX2, STX3, STX4, STX5, STX6, STX7, STX8, SUCLA2, SUCLG1, SUCLG2, SULT1A1, SULT1A2, SULT1A3, SULT1E1, SULT2B1, SUOX, SUV39H1, SUV39H2, SYNJ1, SYNJ2, TALDO1, TAT, TBXAS1, TCIRG1, TDO2, TECR, TH, TK1, TK2, TKFC, TKT, TKTL1, TKTL2, TM7SF2, TMLHE, TPH1, TPH2, TPI1, TPMT, TPO, TRDMT1, TREH, TRMT11, TSNARE1, TUSC3, TXNDC12, TXNRD1, TXNRD2, TYMP, TYMS, TYR, TYRP1, UAP1, UCK1, UCK2, UCKL1, UGCG, UGDH, UGP2, UGT1A1, UGT1A10, UGT1A3, UGT1A4, UGT1A5, UGT1A6, UGT1A7, UGT1A8, UGT1A9, UGT2A1, UGT2A3, UGT2B10, UGT2B11, UGT2B15, UGT2B28, UGT2B4, UGT2B7, UGT8, UMPS, UPB1, UPP1, UPP2, UPRT, UQCR10, UQCR11, UQCRB, UQCRC1, UQCRC2, UQCRFS1, UQCRH, UQCRHL, UQCRQ, URAD, UROC1, UROD, UROS, USE1, UST, UXS1, VAMP1, VAMP2, VAMP3, VAMP4, VAMP5, VAMP7, VAMP8, VARS1, VARS2, VNN1, VNN2, VTI1A, VTI1B, WARS1, WARS2, XDH, XYLB, XYLT1, XYLT2, YKT6, YOD1

Column: 12885_2025_13984_MOESM1_ESM.xlsx-Table_S4-Table_S4_Expression_matrix_of_1411_motebolism-related_genes_based_on_TCGA_LUAD
Genes (1410): A4GALT, AACS, AADAT, AANAT, AASDH, AASDHPPT, AASS, ABAT, ABO, ACAA1, ACAA2, ACACA, ACACB, ACAD8, ACADL, ACADM, ACADS, ACADSB, ACADVL, ACAT1, ACAT2, ACER1, ACER2, ACER3, ACHE, ACLY, ACMSD, ACO1, ACO2, ACOT1, ACOT12, ACOT2, ACOT4, ACOT7, ACOX1, ACOX2, ACOX3, ACP1, ACP2, ACP3, ACP5, ACP6, ACSL1, ACSL3, ACSL4, ACSL5, ACSL6, ACSM1, ACSM2A, ACSM3, ACSM4, ACSM5, ACSS1, ACSS2, ACSS3, ACY1, ACY3, ACYP1, ACYP2, ADA, ADCY1, ADCY10, ADCY2, ADCY3, ADCY4, ADCY5, ADCY6, ADCY7, ADCY8, ADCY9, ADH1A, ADH1B, ADH1C, ADH4, ADH5, ADH6, ADH7, ADI1, ADK, ADO, ADSL, ADSS1, ADSS2, AFMID, AGA, AGK, AGL, AGMAT, AGPAT1, AGPAT2, AGPAT3, AGPAT4, AGPS, AGXT, AGXT2, AHCY, AHCYL1, AHCYL2, AK1, AK2, AK3, AK5, AK7, AKR1A1, AKR1B1, AKR1B10, AKR1C1, AKR1C2, AKR1C3, AKR1C4, AKR1D1, ALAD, ALAS1, ALAS2, ALDH18A1, ALDH1A1, ALDH1A2, ALDH1A3, ALDH1B1, ALDH1L1, ALDH2, ALDH3A1, ALDH3A2, ALDH3B1, ALDH3B2, ALDH4A1, ALDH5A1, ALDH6A1, ALDH7A1, ALDH9A1, ALDOA, ALDOB, ALDOC, ALG1, ALG10, ALG10B, ALG11, ALG12, ALG13, ALG14, ALG2, ALG3, ALG5, ALG6, ALG8, ALG9, ALLC, ALOX12, ALOX12B, ALOX15, ALOX15B, ALOX5, ALPI, ALPL, ALPP, AMACR, AMD1, AMDHD1, AMDHD2, AMPD1, AMPD2, AMPD3, AMT, AMY1A, AMY2A, AMY2B, ANPEP, AOC2, AOC3, AOX1, APIP, APRT, ARG1, ARG2, ARSA, ARSB, ASAH1, ASAH2, ASH1L, ASL, ASMT, ASNS, ASPA, ASS1, ATIC, ATP12A, ATP4A, ATP4B, ATP6AP1, ATP6V0A1, ATP6V0A2, ATP6V0A4, ATP6V0B, ATP6V0C, ATP6V0D1, ATP6V0D2, ATP6V0E1, ATP6V0E2, ATP6V1A, ATP6V1B1, ATP6V1B2, ATP6V1C1, ATP6V1C2, ATP6V1D, ATP6V1E1, ATP6V1E2, ATP6V1F, ATP6V1G1, ATP6V1G2, ATP6V1G3, ATP6V1H, AUH, AWAT2, B3GALNT1, B3GALT1, B3GALT2, B3GALT4, B3GALT5, B3GALT6, B3GAT1, B3GAT2, B3GAT3, B3GNT2, B3GNT3, B3GNT4, B3GNT5, B3GNT6, B3GNT7, B4GALNT1, B4GALT1, B4GALT2, B4GALT3, B4GALT4, B4GALT5, B4GALT6, B4GALT7, BAAT, BBOX1, BCAT1, BCAT2, BCKDHA, BCKDHB, BDH1, BDH2, BET1, BET1L, BHMT, BLVRA, BLVRB, BNIP1, BPGM, BPNT1, BST1, C1GALT1, C1GALT1C1, CA1, CA12, CA13, CA14, CA2, CA3, CA4, CA5A, CA5B, CA6, CA7, CA8, CA9, CAD, CANT1, CAT, CBR1, CBR3, CBS, CD38, CDA, CDIPT, CDO1, CDS1, CDS2, CEL, CERK, CES1, CES2, CH25H, CHAT, CHDH, CHIA, CHIT1, CHKA, CHKB, CHPF, CHPF2, CHPT1, CHST1, CHST11, CHST12, CHST13, CHST14, CHST15, CHST2, CHST3, CHST4, CHST6, CHST7, CHSY1, CHSY3, CKB, CKM, CKMT1A, CKMT1B, CKMT2, CMAS, CMPK1, CMPK2, CNDP1, COASY, COMT, COX10, COX11, COX15, COX17, COX4I1, COX4I2, COX5A, COX5B, COX6A1, COX6A2, COX6B1, COX6B2, COX6C, COX7A1, COX7A2, COX7A2L, COX7B, COX7B2, COX7C, COX8A, COX8C, COXFA4, COXFA4L2, CP, CPOX, CPS1, CPT1A, CPT1B, CPT1C, CPT2, CRLS1, CRYL1, CS, CSAD, CSGALNACT1, CSGALNACT2, CTH, CTPS2, CYB5R1, CYB5R3, CYC1, CYP11A1, CYP11B1, CYP11B2, CYP17A1, CYP19A1, CYP1A1, CYP1A2, CYP1B1, CYP21A2, CYP26A1, CYP26B1, CYP26C1, CYP27A1, CYP27B1, CYP2A13, CYP2A6, CYP2A7, CYP2B6, CYP2C18, CYP2C19, CYP2C8, CYP2C9, CYP2D6, CYP2E1, CYP2F1, CYP2J2, CYP2S1, CYP2U1, CYP39A1, CYP3A4, CYP3A43, CYP3A5, CYP3A7, CYP46A1, CYP4A11, CYP4A22, CYP4F2, CYP4F3, CYP51A1, CYP7A1, CYP7B1, CYP8B1, DAD1, DAO, DBH, DBT, DCK, DCT, DCTD, DCXR, DDC, DDO, DDOST, DEGS1, DEGS2, DERA, DGAT1, DGAT2, DGKA, DGKB, DGKD, DGKE, DGKG, DGKH, DGKI, DGKQ, DGKZ, DGUOK, DHCR24, DHCR7, DHDDS, DHDH, DHFR, DHODH, DHRS3, DHRS4, DHRS4L2, DHRS9, DLAT, DLD, DLST, DMGDH, DNMT1, DNMT3A, DNMT3B, DNMT3L, DOLPP1, DOT1L, DPAGT1, DPM1, DPM2, DPM3, DPYD, DPYS, DSE, DTYMK, DUT, EARS2, EBP, ECHS1, EHHADH, EHMT1, EHMT2, ELOVL2, ELOVL5, ELOVL6, ENGASE, ENO1, ENO2, ENO3, ENOPH1, ENPP1, ENPP2, ENPP3, ENPP6, ENPP7, ENTPD1, ENTPD2, ENTPD3, ENTPD4, ENTPD5, ENTPD6, ENTPD8, EPHX1, EPHX2, EPRS1, ETNK1, ETNK2, EXT1, EXT2, EXTL1, EXTL2, EXTL3, FADS1, FADS2, FAH, FBP1, FBP2, FCSK, FDFT1, FDPS, FECH, FH, FHIT, FLAD1, FMO1, FMO2, FMO3, FMO4, FMO5, FPGS, FPGT, FTCD, FTH1, FTMT, FUCA1, FUCA2, FUT1, FUT2, FUT3, FUT4, FUT5, FUT6, FUT7, FUT8, FUT9, G6PC1, G6PC2, G6PD, GAA, GAD1, GAD2, GAL3ST1, GALC, GALE, GALK1, GALK2, GALM, GALNS, GALNT1, GALNT10, GALNT11, GALNT12, GALNT13, GALNT14, GALNT2, GALNT3, GALNT4, GALNT5, GALNT6, GALNT7, GALNT8, GALNT9, GALNTL5, GALNTL6, GALT, GAMT, GANAB, GANC, GAPDH, GART, GATM, GBA1, GBA3, GBE1, GBGT1, GCAT, GCDH, GCH1, GCK, GCLC, GCLM, GCNT1, GCNT2, GCNT3, GCNT4, GDA, GFPT1, GFPT2, GFUS, GGCT, GGH, GGPS1, GGT1, GGT5, GGT6, GGT7, GK, GK2, GLA, GLB1, GLCE, GLDC, GLO1, GLS, GLS2, GLUD1, GLUD2, GLUL, GLYCTK, GMDS, GMPPA, GMPPB, GMPR, GMPR2, GMPS, GNE, GNMT, GNPAT, GNPDA1, GNPDA2, GNPNAT1, GNS, GOSR1, GOSR2, GOT1, GOT2, GPAA1, GPAM, GPAT2, GPD1, GPD1L, GPD2, GPI, GPLD1, GPT, GPT2, GPX1, GPX2, GPX3, GPX4, GPX5, GPX6, GPX7, GRHPR, GSR, GSS, GSTA1, GSTA2, GSTA3, GSTA4, GSTA5, GSTK1, GSTM1, GSTM2, GSTM3, GSTM4, GSTM5, GSTO1, GSTO2, GSTP1, GSTT2, GSTZ1, GUCY1A2, GUCY2C, GUCY2D, GUCY2F, GUK1, GUSB, GYS1, GYS2, H6PD, HAAO, HADH, HADHA, HADHB, HAGH, HAGHL, HAL, HAO1, HAO2, HCCS, HDC, HEMK1, HEXA, HEXB, HGD, HGSNAT, HIBADH, HIBCH, HK1, HK2, HK3, HMBS, HMGCL, HMGCR, HMGCS1, HMGCS2, HMOX1, HMOX2, HNMT, HPD, HPGDS, HPRT1, HPSE, HPSE2, HS2ST1, HS3ST1, HS3ST2, HS3ST3A1, HS3ST3B1, HS3ST5, HS6ST1, HS6ST2, HS6ST3, HSD11B1, HSD11B2, HSD17B1, HSD17B10, HSD17B12, HSD17B2, HSD17B3, HSD17B4, HSD17B6, HSD17B7, HSD17B8, HSD3B1, HSD3B2, HSD3B7, HYAL1, HYAL2, HYAL3, HYAL4, HYI, IARS1, IARS2, ID1, IDH1, IDH2, IDH3A, IDH3B, IDH3G, IDI1, IDI2, IDO1, IDO2, IDS, IDUA, IL4I1, IMPA1, IMPA2, IMPDH1, IMPDH2, INMT, INPP1, INPP4A, INPP4B, INPP5A, INPP5B, INPP5E, INPP5J, INPP5K, INPPL1, IPMK, IPPK, ISYNA1, ITPA, ITPK1, ITPKA, ITPKB, IVD, JMJD7, KDSR, KHK, KMO, KYNU, L2HGDH, LALBA, LAP3, LARS1, LARS2, LCAT, LCLAT1, LCMT1, LCMT2, LCT, LDHA, LDHAL6A, LDHAL6B, LDHB, LDHC, LDHD, LHPP, LIPA, LIPC, LIPF, LIPG, LPCAT1, LPCAT2, LPCAT3, LPCAT4, LPGAT1, LPL, LRAT, LSS, LTA4H, LTC4S, LYPLA1, LYPLA2, MAN1A1, MAN1A2, MAN1B1, MAN1C1, MAN2A1, MAN2A2, MAN2B1, MAN2B2, MAN2C1, MANBA, MAOA, MAOB, MARS2, MAT1A, MAT2A, MAT2B, MBOAT1, MBOAT2, MBOAT7, MCCC1, MCCC2, MCEE, MDH1, MDH2, ME1, ME2, ME3, METTL2B, METTL6, MGAM, MGAT1, MGAT2, MGAT3, MGAT4A, MGAT4B, MGAT5, MGAT5B, MGLL, MGST1, MGST2, MGST3, MIF, MINPP1, MIOX, MLYCD, MMAB, MMUT, MOGS, MPI, MPST, MTAP, MTFMT, MTHFD1, MTHFD1L, MTHFD2, MTHFD2L, MTHFR, MTHFS, MTMR1, MTMR2, MTMR6, MTMR7, MTR, MVD, MVK, NADK, NADSYN1, NAGA, NAGK, NAGLU, NAGS, NAMPT, NANP, NANS, NAT1, NAT2, NDST1, NDST2, NDST3, NDST4, NDUFA1, NDUFA10, NDUFA11, NDUFA2, NDUFA3, NDUFA5, NDUFA6, NDUFA7, NDUFA8, NDUFA9, NDUFAB1, NDUFB1, NDUFB10, NDUFB2, NDUFB3, NDUFB4, NDUFB5, NDUFB6, NDUFB7, NDUFB8, NDUFB9, NDUFC1, NDUFC2, NDUFS1, NDUFS2, NDUFS3, NDUFS4, NDUFS5, NDUFS6, NDUFS7, NDUFS8, NDUFV1, NDUFV2, NDUFV3, NEU1, NEU2, NEU3, NEU4, NIT2, NME1, NME1-NME2, NME2, NME3, NME4, NME5, NME6, NME7, NMNAT1, NMNAT2, NMNAT3, NNMT, NNT, NOS1, NOS2, NOS3, NPL, NPR1, NPR2, NSD1, NSDHL, NT5C, NT5C1A, NT5C1B, NT5C2, NT5E, NT5M, NUDT12, NUDT2, NUDT5, NUDT9, OAT, OCRL, ODC1, OGDH, OGDHL, OPLAH, OTC, OXCT1, OXCT2, P4HA1, P4HA2, P4HA3, PAFAH1B1, PAFAH1B2, PAFAH1B3, PAFAH2, PAH, PAICS, PANK1, PANK2, PANK3, PANK4, PAPSS1, PAPSS2, PC, PCCA, PCCB, PCK1, PCK2, PCYT1A, PCYT1B, PCYT2, PDE10A, PDE11A, PDE1A, PDE1B, PDE1C, PDE2A, PDE3A, PDE3B, PDE4A, PDE4B, PDE4C, PDE4D, PDE5A, PDE6A, PDE6B, PDE6C, PDE6D, PDE6G, PDE6H, PDE7A, PDE7B, PDE8A, PDE8B, PDE9A, PDHA1, PDHA2, PDHB, PDSS1, PDSS2, PECR, PEMT, PFAS, PFKFB1, PFKFB2, PFKFB3, PFKFB4, PFKL, PFKM, PFKP, PGAM1, PGAM4, PGAP1, PGD, PGK1, PGK2, PGLS, PGM1, PGM2, PGM2L1, PGM3, PGP, PGS1, PHGDH, PHOSPHO1, PHPT1, PI4KA, PI4KB, PIGA, PIGB, PIGC, PIGF, PIGG, PIGH, PIGK, PIGL, PIGM, PIGN, PIGO, PIGP, PIGQ, PIGS, PIGT, PIGU, PIGV, PIGW, PIGX, PIGZ, PIK3C2A, PIK3C2B, PIK3C2G, PIK3C3, PIK3CA, PIK3CB, PIK3CD, PIK3CG, PIKFYVE, PIP4K2A, PIP4K2B, PIP4K2C, PIP5K1A, PIP5K1B, PIP5K1C, PIPOX, PISD, PKLR, PLA2G10, PLA2G12A, PLA2G12B, PLA2G15, PLA2G1B, PLA2G2A, PLA2G2C, PLA2G2D, PLA2G2E, PLA2G2F, PLA2G3, PLA2G4A, PLA2G4B, PLA2G4E, PLA2G5, PLA2G6, PLA2G7, PLCB1, PLCB2, PLCB3, PLCB4, PLCD1, PLCD3, PLCD4, PLCE1, PLCG1, PLCG2, PLCZ1, PLD1, PLD2, PLOD1, PLOD2, PLOD3, PMM1, PMM2, PMVK, PNLIP, PNLIPRP1, PNLIPRP2, PNMT, PNP, PNPLA3, PNPLA4, PNPT1, POLA1, POLA2, POLD1, POLD2, POLD3, POLD4, POLE, POLE2, POLE3, POLE4, POLR1A, POLR1B, POLR1C, POLR1D, POLR1E, POLR1H, POLR2A, POLR2B, POLR2C, POLR2D, POLR2E, POLR2F, POLR2G, POLR2H, POLR2I, POLR2J, POLR2J2, POLR2J3, POLR2K, POLR2L, POLR3A, POLR3B, POLR3C, POLR3D, POLR3F, POLR3G, POLR3GL, POLR3H, POLR3K, PPA1, PPA2, PPAT, PPCDC, PPCS, PPOX, PRDX6, PRIM1, PRIM2, PRODH, PRODH2, PRPS1, PRPS1L1, PRPS2, PSAT1, PSPH, PTDSS1, PTDSS2, PTEN, PTGDS, PTGES, PTGES2, PTGIS, PTGS1, PTGS2, PTS, PYCR1, PYCR2, PYGB, PYGL, PYGM, QDPR, QPRT, RBKS, RDH10, RDH11, RDH12, RDH16, RDH5, RDH8, RENBP, RETSAT, RFK, RFT1, RPE, RPE65, RPIA, RPN1, RPN2, RRM1, RRM2, RRM2B, SARDH, SAT1, SAT2, SCD, SCD5, SCLY, SCP2, SDHA, SDHB, SDHC, SDHD, SDS, SEC22B, SEPHS1, SEPHS2, SETD1A, SETD1B, SETD2, SETD7, SETDB1, SETDB2, SETMAR, SGMS1, SGMS2, SGPL1, SGPP1, SGPP2, SGSH, SHMT1, SHMT2, SI, SLC27A5, SLC33A1, SMPD1, SMPD2, SMPD3, SMPD4, SMS, SNAP23, SNAP25, SNAP29, SNAP47, SOAT1, SOAT2, SORD, SPAM1, SPHK1, SPHK2, SPR, SPTLC1, SPTLC2, SQLE, SRD5A1, SRD5A2, SRD5A3, SRM, SRR, ST3GAL1, ST3GAL2, ST3GAL3, ST3GAL4, ST3GAL5, ST3GAL6, ST6GAL1, ST6GALNAC1, ST6GALNAC3, ST6GALNAC4, ST6GALNAC5, ST6GALNAC6, ST8SIA1, ST8SIA5, STS, STT3A, STT3B, STX10, STX11, STX12, STX16, STX17, STX18, STX19, STX1A, STX1B, STX2, STX3, STX4, STX5, STX6, STX7, STX8, SUCLA2, SUCLG1, SUCLG2, SULT1A1, SULT1A2, SULT1A3, SULT1E1, SULT2B1, SUOX, SUV39H1, SUV39H2, SYNJ1, SYNJ2, TALDO1, TAT, TBXAS1, TCIRG1, TDO2, TECR, TH, TK1, TK2, TKT, TKTL1, TKTL2, TM7SF2, TMLHE, TPH1, TPH2, TPI1, TPMT, TPO, TRDMT1, TREH, TRMT11, TSNARE1, TUSC3, TXNDC12, TXNRD1, TXNRD2, TYMP, TYMS, TYR, TYRP1, UAP1, UCK1, UCK2, UCKL1, UGCG, UGDH, UGP2, UGT1A1, UGT1A10, UGT1A3, UGT1A4, UGT1A5, UGT1A6, UGT1A7, UGT1A8, UGT1A9, UGT2A1, UGT2A3, UGT2B10, UGT2B11, UGT2B15, UGT2B28, UGT2B4, UGT2B7, UGT8, UMPS, UPB1, UPP1, UPP2, UPRT, UQCR10, UQCR11, UQCRB, UQCRC1, UQCRC2, UQCRFS1, UQCRH, UQCRHL, UQCRQ, UROC1, UROD, UROS, USE1, UST, UXS1, VAMP1, VAMP2, VAMP3, VAMP4, VAMP5, VAMP7, VAMP8, VARS1, VARS2, VNN1, VNN2, VTI1A, VTI1B, WARS1, WARS2, XDH, XYLB, XYLT1, XYLT2, YKT6, YOD1
